Paper: PMC4484426
Gene lists read by software from the paper's tables and supplementary files (Rummagene). Names were converted to human gene symbols, whatever the organism studied; row order is not kept.

Column: oncotarget-06-10880-s001.pdf-1-Genes
Caption: not show specific staining. The clinicopathological parameters and the staining pattern were detailed in **Supplementary Table S1**
Genes (5): PIM1, PIM2, PIM3, PKM, SLC2A1
